Paper: PMC8012151
Source: Rummagene, which extracts columns of genes from supplementary tables. Genes are given as human symbols even where the study used another organism, and not in the table's order.

Column: ACP2021-6697407.nxml--Symbol
Caption: PRPH, RNASE7, and TCL1A might constitute the optimal signature panel for the prognosis prediction (**Table 2**)  The optimal signature for prognosis predictionLog2FCASB2GPR15PRPHRNASE7TCL1A
Genes (5): ASB2 GPR15 PRPH RNASE7 TCL1A

Column: 6697407.f1.docx-0-GSE123390; 6697407.f1.docx-0-TCGA
Caption: Figure S1: protein-protein interaction network constructed by crucial module genes. Red, upregulated expression; green, downregulated expression. Table S1: common DEGs identified in GSE123390 and TCGA datasets. Table S2: function enrichment for the common differentially expressed genes in two datasets. Table S3: function enrichment for genes in the PPI network. Table S4: univariate Cox regression analysis for DEGs associated with OS. Table S5: multivariate Cox regression analysis for DEGs associated with OS  Click here for additional data file
Genes (267): ABCB11 ABCC8 ABCD2 ACSM4 ADAMDEC1 ADAMTSL3 ADCY2 ADCYAP1R1 ADH1B ADH1C AFP AGTR1 AHSG AKAP6 AKR1B10 ALK ALPI AMPD1 ANO3 ANXA8L1 ASB2 ASB5 ASCL1 ASCL2 ASTN1 ATP13A4 ATP1A2 ATP6V0A4 BEST4 BRINP3 BTNL8 C1QTNF9 C2CD4A C7 C9orf57 CA2 CACNA2D1 CALHM1 CAP2 CARTPT CASQ2 CASR CCDC141 CCDC69 CCIN CCL19 CCL21 CDO1 CEMIP CHGA CHRM2 CILP CLCA4 CLDN1 CLEC3B CLEC4F CNR1 CNR2 CNTNAP3 CNTNAP3B COL10A1 COLGALT2 CPB1 CPXM2 CR1 CTSG CWH43 CXCL12 CXCL5 CYP8B1 DAO DCT DES DMRTA1 DNAI1 DOCK3 DPT ENTREP1 EPHA6 EPHX4 F13A1 FABP4 FAM135B FAM153A FAM181B FANCD2OS FAXC FGF10 FIGN FLNC FMN2 FMO2 FOXQ1 GALNT15 GALNT16 GCG GCKR GFRA3 GJD4 GLI3 GP9 GPC5 GPR15 GPR22 GPR27 GREM2 GRIA1 GRIK3 GSTA2 GSTM5 GUCA2A GUCA2B HAND1 HAND2 HAO2 HOMER2 HPGDS HS6ST3 HSD3B2 HSPB7 HSPB8 HTR2B HTR4 IL17F INHBA INSL5 KCNMB1 KIF5C KLF17 KLRC1 KRABD1 KRT2 KY LINGO2 LIPJ LMOD1 LMX1A LONRF2 LRP1B LRRTM2 LYPD8 MAB21L2 MAMDC2 MAOB MAP9 MEGF10 METTL24 MFAP5 MGAT4C MMP3 MORN5 MPZ MS4A1 MS4A12 MSX2 MUCL1 MUSK MYL2 MYLK MYT1L NCAM1 NEGR1 NHSL2 NIBAN1 NOS1 NPY4R NR0B1 NR3C2 NRAP NRXN1 NTRK3 P2RY4 PADI2 PAPPA2 PCDH10 PDE7B PDK4 PGM5 PGR PI16 PITX2 PKHD1L1 PKNOX2 PLA2G2C PLA2G5 PLAAT2 PLN PLP1 PMP2 PNLIPRP2 POPDC2 POU2AF1 POU5F1B PPP1R1A PPP1R3C PRDM6 PRELP PRIMA1 PRKAA2 PRKG2 PRPH PRR9 PTCHD1 PTN RAET1L RBPMS2 RD3 RERGL RNASE3 RNASE7 RNF150 RSPO2 RXRG RYR3 SCARA5 SCGN SCN11A SCN2B SCN7A SCN9A SEMA3D SFRP1 SHISA2 SLC26A3 SLC30A10 SLC4A4 SLC51B SLC5A12 SLC6A11 SLC6A19 SLCO4C1 SLIT3 SMIM18 SPTA1 SPTBN2 SPZ1 SST STAB2 STOX2 SVOP TACR2 TCEAL5 TCL1A TENM2 THRB TLL1 TMEFF2 TMEM253 TNXB TRIM29 TRIM9 TRPM6 TUB UBE2QL1 UGT2A3 UGT2B10 UGT2B15 UGT2B17 VGLL1 VIP VIT VSIG2 WNT2 ZAR1 ZDHHC22 ZFHX4 ZSCAN23

Column: 6697407.f1.docx-3-Gene
Genes (35): ACSM4 ADAMDEC1 AFP AKAP6 AKR1B10 ASB2 C2CD4A CASQ2 DES EPHA6 EPHX4 FLNC GPR15 GSTA2 HAND2 HSPB7 HSPB8 KCNMB1 LIPJ MYL2 MYLK NIBAN1 PDK4 PKHD1L1 PNLIPRP2 POPDC2 PRELP PRPH RBPMS2 RNASE7 SCN11A TACR2 TCL1A UGT2A3 VIP

Column: 6697407.f1.docx-4-Symbol
Genes (8): ADAMDEC1 ASB2 FLNC GPR15 HAND2 PRPH RNASE7 TCL1A
